Gene lists read by software from the paper's tables and supplementary files (Rummagene). Names were converted to human gene symbols, whatever the organism studied; row order is not kept.

Genes (13): ACKR2 ATP5PF CENPX DIO2 F11 F12 F3 F5 F7 F8 MAB21L3 UBA7 USE1
Column: v1.xml-Table_1-Unnamed_0

Paper: PMC2750823
